Paper: PMC8021256
Source: Rummagene, which extracts columns of genes from supplementary tables. Genes are given as human symbols even where the study used another organism, and not in the table's order.

Column: dddt-15-1459.nxml--Protein_Targets
Caption: various cell signaling pathways. Further, the results of the docking study are summarized in **Table 3**  Binding Energies of Ligand Molecules (S3c, S5b and S6c) and Standard Drugs with Target Proteinsp110a/PI3KEGFRVEGFRPDGFRBCR-ABLRETc-KITc-RafALKB-RafCTLA-4
Genes (8): RAF1 KDR RET CTLA4 ALK ABL1 EGFR PDGFRB
